Paper: PMC10602567 (part 3 of 5)
Gene lists read by software from the paper's tables and supplementary files (Rummagene). Names were converted to human gene symbols, whatever the organism studied; row order is not kept.

Column: ADVS-10-2301868-s002.xlsx-in_vivo-X
Caption: Supplemental Table 6  Click here for additional data file
Genes (1617): MYO1E, SUPV3L1, YWHAE, RPA3, MSLN, SMIM5, CTSA, POLR1F, SERP1, SRRM2, PSMA4, SFPQ, WDFY1, YWHAH, SOD2, EIF6, RAB11FIP4, CKLF, NPEPPS, CRISP3, CYC1, AP1S2, TPM4, CRABP2, H2AX, PPP6R3, HSPA1A, CALM3, GTF3C6, ESCO2, RPS15A, BBLN, S100P, PSIP1, LDLR, TRMT112, RBM3, SEC14L1, ATP6V1A, PCSK1N, ID1, RPS3A, NFKB1, KMT2A, ATP5MC2, COMMD6, FHL2, MIF, PIERCE1, TM9SF3, CRIP1, FKBP2, RPL35, DERA, MAF1, RRBP1, STAG1, SUB1, SMC2, MPC1, NCAPG, RRM1, REL, RPL10A, COPS9, HNRNPH1, PSMA3, TOR1AIP2, GDA, ECH1, HMGN5, ORC6, ASRGL1, YBX1, ZNF644, SLC25A51, ZBTB43, SKA3, HNRNPAB, PLAU, GSE1, DDT, ADNP, BTG3, CKB, LMO7, KIF2C, IMP3, H3-3A, FTH1, F11R, EWSR1, MRPL23, TMEM238, ATP6V0D1, S100A6, EIF3F, ELF2, RAP1B, ATP5F1C, VEGFB, COL4A2, HMGN2, PRDX5, MT-CO1, MANF, ERI3, ACADVL, TRAPPC1, MLPH, CFLAR, MLEC, SET, RPL4, AURKAIP1, SELENOF, TAF10, MXD1, HNMT, HGSNAT, UQCC5, PDIA6, SRP14, RBM17, ATP13A3, CD9, SLC12A2, ZFP36L1, PISD, TST, AKAP13, SYPL1, SMDT1, PAFAH1B3, ATP5MG, WSB1, VIM, TLE1, ATP8B1, PPM1G, CRELD2, NDUFAB1, PPIA, NAA50, RPL23, FBL, SPDL1, HIGD1A, IER2, UBXN7, NUTF2, EGR3, NBEAL1, SNX5, PPM1H, BLOC1S6, GOLPH3, RDX, CDC20, DRAP1, CDCA3, SNRPD3, RPL8, RPL32, RPS6, ACTG1, HINT1, C1orf122, NDRG1, SPEN, RPS27, PKDCC, PELI1, MRPL13, CCNB1, CMPK1, EIF3K, TENT2, CD63, PARK7, NDUFA11, RRM2, NFIA, PLAAT3, SUPT16H, SGK1, EHF, PGR, MAP2K2, MAPK8, ARL6IP4, PSMA5, CDCA8, UQCC2, SH3RF1, CCN2, MMP24OS, SMG7, MCRIP1, BTF3, CARMIL1, SMG1, IGFBP5, DDB1, MGST3, CRIM1, CD46, VPS29, RASEF, ANP32B, SMC1A, TUBA1C, MPC2, TRIM56, ATP1B1, SYNJ2BP, PDLIM1, ANAPC16, HMGN1, PNRC1, CITED4, PDAP1, NDUFB2, PHLDA2, FANCI, VRK1, ARHGAP5, SLIRP, LENG8, SRSF11, COL1A1, HNRNPK, DIDO1, FDPS, RBM33, CD320, ATP5MC1, CD81, KHDC4, ODF2L, RBP1, XRCC6, IGFBP7, RPL5, PTMS, S100A1, IRX3, COA8, DNM1L, COMMD4, ASPH, LY6E, ECI1, DNPH1, MAP2K3, RASD1, CBX3, NRARP, TNFRSF12A, ARF1, RNF169, SCAND1, DYNLT3, MAD2L1, CISD2, TCF7L2, VPS37B, HDAC2, MRPL43, PRKDC, TXNRD1, DCDC2, APOL4, SGO1, CTTN, RPL15, MAP7D1, SMARCC2, ENO1, TMBIM4, CNKSR3, SNU13, GALE, HDGF, ODR4, RCOR1, CCDC146, RBM39, MAZ, TUBB4B, MYL6B, ARK2N, HSPD1, UBE2D3, PFN1, SNRNP70, RPL3, ASF1B, GTSE1, NAP1L1, ARID2, LGALS1, CNPY2, RPL36A, ITGB4, H2AC6, ATP11A, ELOB, GPX3, PAEP, SMAD2, AIF1L, MRPL41, UQCRH, C19orf33, TPM3, DENND2C, RNASET2, RPS6KA5, LAMTOR1, HNRNPD, LITAF, RPL12, ITGB8, MND1, RPL6, NONO, GUK1, SPTAN1, H1-4, OGT, GHITM, TP53BP2, MYOF, CALM2, SF3B1, ALCAM, PNPLA8, HINT2, ESYT2, HSPB1, ZFC3H1, RXFP1, TSHZ2, STEAP4, TMEM167A, PCCA, RPL21, POMP, C2CD4B, PRMT1, UBB, RPL18, VCL, MRPL47, NME1, FLNA, RPS9, DUSP5, ATP6V1F, ARGLU1, NDUFB4, SENP5, ATP5MK, OSTC, EMID1, UBE2C, MRPL14, GLS, SRSF10, FEM1C, IFT22, CDH1, SRP9, TMSB4X, RPL26, BSG, CCT5, TMEM154, IDH1, SNRPE, PLAAT4, CLSPN, RARRES2, PHACTR2, SLC39A1, ST6GALNAC1, BSDC1, ACTB, CTBP2, SLC18A2, RPS27A, JAG1, GNAS, CAPN2, FBLN1, CHD9, MYLK, EPS8L2, MRPL51, CST3, TROAP, ANKLE2, TSPO, CABLES1, ARL6IP1, GOLGA8A, SFN, CALR, COX8A, MAGED1, PSMA7, KPNA4, RPS11, ARPC4, FTL, POLR2B, CLIC1, RPS21, QSOX1, ATP5PO, IPO7, RPSA, CADM1, LRRC75A, CPEB4, MTCH1, CHCHD10, TMED2, KIFC1, PHGDH, BRCA2, RPL11, SLC39A14, ZNF207, CLDN3, MDH1, DOCK5, GTF2H5, RHOU, TMEM259, KIF14, RNF181, PTTG1, ITGB1, AP1M2, MIS18BP1, DUSP11, HSD17B2, MDM4, SCGB1D4, NUAK2, RPL7A, BCL10, DUT, NPAS3, NPDC1, YWHAQ, DLG5, MIA2, ZFAND2A, FAM174C, LMNB1, RPL14, SCGB2A2, NACA, PSMD8, HAP1, SRSF9, MT1X, EIF3I, CARHSP1, HSPA8, ATOSA, WFDC2, GCSH, RNF213, DBI, NUP88, ANLN, CRYAB, RESF1, ERRFI1, VTI1B, SGO2, CIAO2B, NDUFC1, CHEK1, TUT7, RAD21, ITCH, CTNNBIP1, RPLP0, DENND4A, B4GALNT3, TRADD, TAF1D, CBX1, SLC15A1, UQCR10, SIVA1, TOP2A, TACC3, COPE, HACD3, ATP2A2, TMEM101, CD44, TIMP1, MAGOH, RAB27B, FKBP11, NFAT5, GPR160, KIF4A, RPS15, SEM1, DDX52, MRPS21, GADD45GIP1, EPHX1, TNFAIP3, MRPL3, TIMM13, NUP58, PTMA, KIF23, PRDX3, YTHDC1, SRGAP3, OGA, LRRC1, HSPA1B, TIMM8B, GLTP, MBP, AP1S1, CLDN22, RNASEH2C, ECI2, MYH9, TMEM219, ID2, KIF20B, KRT18, MAP4K3, BASP1, SERPINA1, RACGAP1, RAB11FIP1, CENPK, ARPC1A, PAFAH1B1, CHCHD2, SELENOT, WDR43, SLC45A4, LAPTM4B, MACROH2A1, CMTM6, ANAPC11, TBCA, LSM4, PSMG2, DCPS, RPL17, TLK2, PNN, PIN1, PHACTR4, CKS1B, PRRC2C, EDF1, TAF15, HSBP1L1, TPM1, BIRC5, MAFG, TUBB1, TMEM141, SEC61G, SUMO2, TMED9, EIF4G3, UBA6, LUC7L3, LMNB2, IL6, DYNLL1, REEP5, CNST, SLC26A7, SEPHS2, GOLGA4, TBL1XR1, PSMB6, KAT6A, IFIT2, HELZ, CLDN10, TMPO, LAPTM4A, HIGD2A, RPS8, CTDSPL, SPTBN1, ILF2, MARCKS, RPS16, MT-CO2, HNRNPA3, SSB, EMP2, RGS10, AKR1A1, HP1BP3, CREB3L1, AURKB, TNKS2, GBP1, MUC15, ADAM9, LSM5, CTNND1, SH3BGRL3, SELENOH, ANKRD12, LGALS3, RBMX, LGR4, IGFBP2, PLIN2, SUMO1, PCDH7, RPS24, CDKN2AIP, MZT2B, MGST2, S100A13, VPS25, CXCL2, OVOL1, CHD3, MMP26, TOMM22, CENPM, DUSP4, DNAJB6, MARK1, TKT, FKBP1A, SERINC5, CLOCK, FAM3C, DHRS3, NT5E, TXNIP, CENPW, MTUS1, PAN3, PDK4, NDC80, COL1A2, PUF60, RPL22L1, MUC1, RRAD, ANKRD11, SLC25A37, PRRC2B, SESTD1, RPL36AL, ARL4C, MUC16, NDUFB6, RAD51AP1, SMIM31, SRSF1, SELENOW, NOTCH2, BCAT1, GGCT, MYDGF, F3, EEF1B2, SOD3, MPHOSPH10, BUB3, SYNE2, HMGB1, EPB41L2, RAB3IP, CLTA, HERC4, NUDCD2, RPS4X, PCBD1, PTPRR, PSMD2, GABARAPL2, SSR4, USP12, EDN1, GUSB, ZNF292, PLAUR, ARL5B, DST, BST2, SRSF4, NRIP1, NAA38, RPL30, GCNT2, NABP1, RPS13, HNRNPA1, TRA2A, ITGAV, PDCD5, MARCKSL1, CCL20, POLR2I, CHD2, TRH, CKAP5, KANSL1, RPL27A, H2BC9, INO80, NUDT4, CYSTM1, ACOT13, PHKG2, PHB2, RPL37, PSMD9, ALYREF, DUSP23, LIMCH1, FMC1, MIB1, DDX42, GNAI2, RAB34, BTAF1, PTGS1, POLR2K, CISD1, PPIH, RNF19A, LGR5, CCT7, MZT1, COX7C, YIF1A, DNAJC9, COX16, PLCB1, RPS10, STRAP, ITGA2, TFAM, RPL37A, ARPC3, NHP2, RPL19, SCNN1A, HSPA5, CENPU, NDUFAF8, ROMO1, NDUFA6, GSN, PSMA2, LSM3, EIF1, TSG101, PSMC3, GLRX5, STOML2, LIMS1, PSMB1, MICOS10, CD36, FXYD3, H2AC20, SNX3, NKTR, MZT2A, TSEN34, ELK3, MYO6, TPX2, GADD45A, MET, HIF1A, ASPM, PBK, GET3, TMEM92, SEC22B, AP1G1, FBXO11, SOD1, PODXL2, PHYHIPL, FXYD2, CSNK2A1, ELF3, CCNL1, ATXN2, ALPL, DLGAP5, HSP90AB1, NDUFS6, COA1, ARF5, DDRGK1, P4HA1, DGKH, RPL23A, MAN2A1, EEF1D, NPC1, CTSH, DIS3, BRK1, C2CD4A, MACF1, ACTN4, SETX, RUNX1, NUDT21, PRELID1, SMC4, HSPE1, COA3, ENPP3, TBCB, FABP5, IFI27, PABPN1, TLE4, CLU, SLC34A2, SARAF, RPL7, KRT17, DHRS7, RAB5C, KPNA2, SAMD4B, SMOC2, TMEM208, NUSAP1, SLMAP, DMKN, DNMT1, THBS1, METTL26, TTK, CBX5, TCF25, RPS7, ERLEC1, NDUFA1, ZBTB20, PRP4K, PMAIP1, PSME2, ACSM3, SLC7A1, CYB5A, CXCL1, SPCS1, PTGS2, BAX, SCGB2A1, TRA2B, SLPI, DUSP1, CALD1, JUP, CITED2, MRPL15, CNOT4, TRIM28, AP2S1, MPST, ATG13, BOLA3, KNL1, SPAG9, NNMT, CDYL, UGCG, RCN2, SEC11A, RPL29, H2AZ2, RALGDS, RPS5, CCNL2, S100A4, MYBL2, POLR2E, ZWINT, CSNK1A1, PIK3C2A, VMP1, HERPUD1, PKHD1L1, FARP1, MKI67, SDCBP, MED13L, SVIL, DNAJB1, GADD45B, RPS29, MNS1, ELAPOR1, WWC1, MDK, BORCS8, MMP7, PCNA, PSME4, NCAPD2, SMS, RPL36, PRDX2, VDAC3, OST4, COBL, MRPL11, FH, LIF, VCAN, NXF1, MYO10, ATP5MJ, RAB13, DTYMK, FNDC3B, CYCS, RPL18A, DAZAP1, TUBA4A, COX14, TXNL4A, RPL41, PRR11, TUSC3, MIS18A, CYLD, ANAPC4, NUF2, CXCL14, MEF2A, CREB5, BANF1, CYBA, KDELR1, IFI6, LRRFIP1, NEDD8, S100A10, UACA, LBH, ZNF428, KDM1A, MDH2, IGFBP4, TNFSF10, HPRT1, UXT, SPC25, EIF5A, NR4A2, WEE1, SIRT7, RBBP7, PA2G4, COXFA4, STX12, LTAP1, IGF2BP2, KRT19, TACSTD2, MTF2, BNIP3, KLF10, TSPAN15, HUWE1, RPS18, TMEM97, RAF1, SOX4, CCNA2, PPIC, MT1M, TMSB10, SLC25A39, GAPDH, SERPINB9, AIMP1, RPS28, TMED3, GPATCH2L, ATP6V0B, PHC2, SMURF2, SNRPB, ATAD2, CDC42, CHID1, GSTP1, TFPI2, RIOK3, COX20, SNRPG, CFL1, SHROOM3, TRPS1, OSBPL3, CLIP1, PSMB8, USP15, GRN, BUB1, GLO1, ARHGAP11A, KMT2C, LMO2, ITGAE, PLPP2, ATP5F1D, HSP90B1, TAF8, MSH6, ATP6V1G1, FUBP1, AGR2, ITGB3BP, DSTN, JUNB, SEC11C, DUSP2, USP9X, CAPG, MXRA7, ANKRD17, SERF2, NR4A3, KHDRBS1, MRPL34, SOS2, RPL10, CNPY3, EBP, ANXA11, SLC12A7, DAD1, NPIPB5, MRPL33, ACSL3, DSP, ADAM17, ATP6V1C2, ATXN10, MCM4, FRMD4B, CCDC85C, GLA, RACK1, ERH, DHFR, NIT2, SP100, ARRDC3, EXOSC8, AAK1, RPS14, SNRPA1, CD47, ANP32E, DDX3X, CDK2AP2, CAPS, CCHCR1, RPL9, FNIP1, MAP4K5, PGLS, CTNNB1, GPRC5A, ATP5F1E, RHOC, TYMS, DEPDC1, SERPINA5, ZFP36L2, SNRPC, TMED10, PLA2G10, EPB41L5, ARF4, PSMB2, XRN1, BCL2L12, C12orf57, FNBP4, PUM3, SUPT5H, KDM6B, RPLP2, MAFK, LEPROTL1, NPM1, TRIM44, CKAP2, PGRMC1, IER3IP1, CIAO2A, HNRNPH3, SMIM7, ARLN, RNF149, NUDT1, SEC61B, MID1IP1, P4HB, SPP1, BHLHE40, PHPT1, LDHA, CTSB, TXNDC17, ADRA2A, CAST, LMAN2, VTCN1, ADAMTS5, SLC25A3, KDM5A, CENPA, CPM, RPL34, GSTO1, TSPAN14, RNF7, AFF4, EIF4E, VPS13C, PILRB, ARPC1B, SLC7A11, PSMA1, NLGN4X, HLA-DMB, SPCS2, TNRC6B, RPL27, ALKBH7, SSR2, STMN1, SLC20A1, EIF3E, GPX4, S100A11, SCCPDH, ANKRD65, GATA2, PAX2, TMEM14B, SLC3A1, UBR5, NFKBID, SCGB1D2, ATF3, RPS12, NDUFAF3, HPGD, ALDH6A1, NDUFB11, CMSS1, SRI, EML4, CAMSAP1, RB1CC1, CD99, VPS28, ANP32A, GBP2, RCAN1, SPDEF, IFT25, AHNAK, IL6ST, GMPR, TK1, RTKN2, PXMP2, FOSB, PSAT1, KRT7, YOD1, HGD, TPRKB, GOLIM4, FAM133B, PAPOLA, CDK4, ELL2, KPNA1, SLC38A2, C1QBP, GGH, CMTM7, MCM3, EEF1A1, RPL22, HIVEP2, RBX1, RPLP1, VAMP8, KIAA0232, SMCHD1, ARID5B, MDM2, MCM7, VEZT, BRWD1, PTK2, PMM1, EIF4EBP1, ILF3, SELENOM, LSM7, UGDH, LPAR3, TSPAN8, FUS, PPIB, MPLKIP, ARG2, CNN3, RPL35A, XBP1, SDF2L1, ATXN1, DYNC1LI2, PAIP2, ACSL4, GTF2I, HMGB3, RHOB, NICOL1, LRATD2, ISG20, SNRPD2, HNRNPA0, NFKBIA, PCLAF, BIRC3, NDUFB7, VKORC1, EZH2, EXOC7, DYNLRB1, BCAP29, BAALC, ARL3, SENP6, TRAM1, CENPF, DEGS1, MT2A, ZFAND6, PTGES3, RPS17, CMC2, PLGRKT, ADAMTS1, H2AZ1, TMEM258, SPATS2, PALLD, RCN1, ORAI2, MSI2, ATP5F1B, EPN2, CHLSN, SRSF3, NUFIP2, NUP54, JMJD1C, AKR7A2, SLC26A2, PTPN2, DEPTOR, BCAP31, PRKAG2, SGMS1, TEAD1, GOLGB1, SLC35F6, SFT2D1, RPL13, RANBP1, CDKN3, ZNF326, SPAG1, GATAD2A, DCTPP1, MCL1, ACSL5, SLC38A1, NDUFB8, UFC1, TPD52L1, IL1R1, PAPSS1, RAN, OAZ1, SDHD, TMEM165, HMGCS1, POLR2L, SLC16A1, FRK, SMAD9, FUNDC2, ITM2B, CANX, SREK1, G0S2, CCT4, MACC1, SLC1A1, TXN2, GPRC5C, REV3L, CELF1, NDUFB3, DDIT4, RTRAF, RPL13A, DCN, SSR3, NHERF1, SIPA1L1, VDAC1, TMEM9, PLLP, NDUFC2, IMPA2, UBE2M, BAZ2B, SRD5A3, HNRNPU, MED13, WLS, DDOST, RAB11A, SEMA3B, KDM5C, HMGB2, ADAMTS8, KIF11, UBE2T, IFITM3, PLK3, NDUFB5, NME4, HNRNPA2B1, MT1F, SNRPD1, PDIA3, PRPF38B, AKR1C3, BOD1L1, KRTCAP2, TCIM, NUP98, PRDX4, HLA-B, RHEB, SPC24, RPL24, LEFTY1, CEP55, YME1L1, KCNK1, GFUS, HADH, HMMR, EEIG1, PNP, CEBPB, HNRNPC, PARP14, RIMKLB, LUC7L, UBE2S, NECTIN4, MT1E, H2AJ, MAGED2, PSMB5, ARHGEF12, CXCL11, DNAJC10, RPS25, SDHAF3, ABI2, RPS26, CCDC167, RHOA, CENPE, PPDPF, NAV2, APOE, RPS19, HNRNPR, NASP, CCDC6, ANXA4, DEK, IFRD1, PSMB3, CTSC, RHEX, BEX3, HMGA1, TFDP1, ECT2, SELENOK, HM13, TSPAN1, AGO2, DIAPH3, FKBP8, NDUFA12, CCT2, DDIT3, ITM2C, MRPS2, TJP1, ZFP36, NUCLEOLIN, RPL31, HMOX1, ALDOA, PAICS, KIF13B, PKN2, ZSWIM6, AFDN, PPP4C, ATP9A, BUB1B, CDKN1C, CXCL3, PRPS2, SPON1, UQCR11, CENPX, ANXA1, TPI1, ATP6V0A1, FGFBP1, RPS3, PPP1R14B, YAP1, IL23A, HMGCR, BIN3, TMA7, FAU, JPT1, SAR1A, CORO1C, FDFT1, EXPH5, CEMIP2, DENND5A, PAXX, CDK11B, HKDC1, TSPAN12, UPP1, COMP, RPS20, DDX5, CENPN, HELLS, FOS, HIVEP1, SSRP1, PRC1, PANK3, RAB3GAP2, RSRP1, MYL12B, CKS2, MELK, FGF7, ATP5MC3, GSTM3, MORF4L1, TMEM230, RBM8A, TXNDC16, TUBB, COX7A2L, H4C3, PKM, MRPS26, PLP2, ARIH1, CENPH, SON, NUCKS1, TNNC1, SEC24D, UBE2H, EEF1E1, DYNC1H1, TMED1, LYPLAL1, WDR1, HTRA1, C12orf75, NT5C2, CDK1, AP2M1, SNRPF, FEZ2, CSRP2, CCDC34, H1-10, TMEM106C, COX5A, ITPRID2, PLPP5, CHMP5, TUBA1B, ELOC, GALNT11, GNG11, ZFHX3, SHTN1, RPS19BP1, UPF1, PDZK1IP1, TMEM134, MT1G, LDHB, PPP1CC, OTUD4, USP53, EMP1, EMC6, DLC1, GPBP1, RNMT, CCNB2, HNRNPM, CCAR1, CAPZA2, NDUFV2, NR4A1, ZC3HAV1, GCLC, H1-2, BRAF, SLC40A1, PAWR, NMU, SKA2, RPS23, MT1H, SLC22A5, FLNB, SF3B5, SREBF2, EIF4A3, SOCS3, LCN2, EIF3H, CRK, PPFIA1, E2F8, ALG5, UBL5, FIS1, SLC25A5, RPS2, UCP2, GEM, HECTD1, ATP5MF, LSM2, AVPI1, NUPR1, ARHGAP21, STUB1, NUDT16L1, TMEM59, RPL39L, SECISBP2, PAM, NDUFS8

Column: ADVS-10-2301868-s002.xlsx-in_vivo-gene
Caption: Supplemental Table 6  Click here for additional data file
Genes (1609): FBLN1, PHB2, CENPM, TMSB10, ERLEC1, PAFAH1B1, PTMS, ITGAV, MED13L, EIF3H, ZWINT, TNRC6B, SAR1A, COA1, SNRPE, CNPY2, NUDCD2, LTAP1, FDFT1, DMKN, RPL22L1, PSMA5, HMGA1, FGF7, HNRNPA3, AKR1C3, CHCHD2, UQCC2, TMED3, ESYT2, RAB11FIP4, EEIG1, RAB5C, TST, MYDGF, ITM2C, ANKLE2, MYLK, VPS25, ARHGAP5, VRK1, GATAD2A, UPP1, OGA, GSTO1, NDUFB2, SDHD, SFT2D1, PBK, VDAC1, RXFP1, KMT2C, NDUFC2, TACC3, MBP, CYCS, AVPI1, GOLGA8A, FEZ2, NRIP1, HMOX1, RAB11FIP1, CNN3, SPEN, TSPAN12, TNFRSF12A, RALGDS, RNASET2, NDUFB4, MRPS26, HNRNPH1, KPNA1, DIS3, RPS23, GPX4, KPNA4, IGFBP4, SRSF1, EXPH5, HELZ, LGALS3, GUSB, RPS12, MPC1, PAWR, SERPINA1, RPS26, SRRM2, MICOS10, EIF4A3, CXCL2, NUDT4, RPLP0, EIF3I, MAP2K2, ARPC4, RAB11A, CYLD, COMMD4, ITPRID2, ATP1B1, FKBP8, LGR5, RAB3GAP2, TRA2A, SNRPB, BCAT1, TIMM8B, YWHAH, ORC6, CD99, BASP1, TEAD1, DAD1, CD46, BLOC1S6, PDIA3, ZNF292, UPF1, GFUS, COA3, EMP1, MARCKS, TMEM134, SGK1, CFL1, BTAF1, COMMD6, NR4A1, SOD3, DUSP4, FDPS, HTRA1, RPL36, NFKBID, PRKDC, SSRP1, SRP14, LRRFIP1, S100P, HSD17B2, NMU, FXYD3, RPL13A, CSRP2, SLC7A1, PRR11, NAV2, SPTBN1, UQCRH, PCSK1N, ALPL, EDF1, H2BC9, LAPTM4B, NUCKS1, DYNC1LI2, MT1F, RPL7, NRARP, JAG1, IGFBP5, MAZ, NUFIP2, S100A13, SLC12A7, ITGB4, ARF1, RPL11, AP2M1, PMAIP1, BNIP3, ELOC, DDB1, POLR2I, CITED2, SLC22A5, DERA, LRRC1, NIT2, SYPL1, KHDRBS1, MDM4, RPS25, PLA2G10, TXN2, SUB1, IFI6, TCF25, PRPS2, SOS2, CKS1B, SEC61G, USP9X, GGCT, UBR5, RAB27B, CENPH, ZFP36L1, MAGOH, ARRDC3, KIF4A, ECI1, SSB, LDHB, FABP5, SIPA1L1, ZNF326, RAN, ARK2N, PDZK1IP1, CTTN, CENPK, RRM1, CENPX, TMED2, RTRAF, TOP2A, IDH1, ANLN, GPR160, HMGCS1, HERC4, NUPR1, MMP24OS, CYBA, SSR4, BHLHE40, P4HA1, DLGAP5, PSMD8, STOML2, TRIM44, MRPL33, MAD2L1, ATP5MG, PKM, CXCL14, EEF1A1, MRPL41, RPL37, NUTF2, SESTD1, LMO2, CRIP1, CENPE, HNRNPD, RPL41, SVIL, CDKN2AIP, MLEC, KIF13B, PLGRKT, CCNB1, NDUFB11, COX14, IL23A, GSN, FUNDC2, ADAM9, EEF1B2, ROMO1, YOD1, FHL2, PHYHIPL, ARL4C, KANSL1, JUNB, DENND2C, TNFSF10, ELL2, IPO7, CDC42, SIRT7, NDC80, HELLS, METTL26, NDUFB8, ATOSA, H2AC6, NPM1, ARL5B, DEK, TSPAN1, TXNRD1, POLR2L, RPS21, COA8, SLC25A3, VTCN1, HNRNPM, HM13, PLAAT4, TMEM106C, ZBTB20, DIDO1, COX16, HMGN5, ATP6V1G1, DHFR, CKB, MCL1, PLIN2, SUMO2, NT5C2, SSR3, ARID2, ITM2B, CCNB2, ATP5MK, CCDC167, PTGS2, GCLC, VEGFB, PDCD5, MYO1E, HNRNPU, FRMD4B, FUS, ATP6V0D1, TMEM208, SERPINB9, PHKG2, PCBD1, DDRGK1, CISD1, JUP, DLC1, RPLP1, DHRS3, SMG7, QSOX1, NACA, PPM1H, CYB5A, IRX3, MACF1, ALCAM, GPRC5C, SRP9, SEC11A, PLPP5, CDK2AP2, CADM1, RPS15A, SUPV3L1, PPP1CC, SNRPD3, PCNA, CENPF, GADD45A, ITGB8, HSPA1A, PAX2, HSPA1B, CHD3, IMPA2, LMO7, RPL27A, CTSA, NONO, KIF14, SLC38A2, TSPAN14, TMEM165, PRPF38B, COPS9, BANF1, SRSF9, YWHAQ, CRISP3, ADAMTS1, FAM133B, ADAMTS8, TUBA1C, SGO1, EMID1, FTL, SELENOM, CDC20, MRPL13, SLC38A1, GHITM, SDCBP, MCM7, EEF1D, HERPUD1, TSEN34, CCNL1, PRDX2, SLIRP, BIRC3, CXCL1, SLC35F6, RBX1, PKN2, GLS, KIFC1, HSPA8, ATP5MC2, FBXO11, PCCA, RPL21, ECH1, NUP58, BOLA3, FMC1, ZFP36L2, RPL9, HLA-B, B4GALNT3, HNRNPA1, CCT7, PAIP2, TRPS1, TMEM258, TXNL4A, EMC6, TUBA4A, PGR, EZH2, SCGB1D2, HSPA5, TK1, FGFBP1, DYNLT3, ATP13A3, MAGED1, STEAP4, RPS6KA5, RPL19, SLC39A1, PDAP1, ARHGAP11A, LCN2, PPDPF, RPSA, SMC1A, SLC25A37, PELI1, ILF2, IFRD1, PSMB1, CCT5, SLC3A1, PAICS, CHD9, MND1, TPI1, EIF3E, GTF3C6, SH3RF1, SNU13, AKAP13, SEMA3B, MT-CO1, ELF3, ASPM, LIF, CLIC1, PSMD9, RPL6, DDX5, NAA50, SFN, MT-CO2, GTF2H5, BORCS8, MACROH2A1, RNF7, NFAT5, ORAI2, GCSH, PRMT1, EIF3F, GAPDH, MUC15, CAPG, CHCHD10, SP100, DDIT4, NME4, IFIT2, CCNA2, INO80, F3, NFIA, ERI3, TCIM, RPS27, PSMA4, ARID5B, SEPHS2, EIF4E, MRPS21, NHERF1, ZSWIM6, NDUFV2, HSPE1, COL1A1, ZNF644, DDIT3, GOLGA4, KHDC4, TFPI2, NPIPB5, SEC14L1, SGO2, MAP7D1, SHROOM3, ACTG1, BSDC1, KDM5A, CLDN3, CKLF, OSTC, MAP4K3, ATP9A, NUF2, AGR2, RPS3A, SLC25A39, SYNE2, PHLDA2, CMTM7, DYNC1H1, TSG101, CLSPN, TAF1D, LSM2, S100A10, MDH2, TMEM238, NUSAP1, SERP1, PSMG2, RPL35, DNPH1, RNMT, PSMD2, CAPZA2, DNAJB6, COX7A2L, GNAI2, MXRA7, RCN2, EDN1, CELF1, SRI, NUAK2, STRAP, MYOF, KRT7, RPS18, CMTM6, S100A1, CTSH, ECI2, RAB34, MAFK, CDK11B, RPS27A, YWHAE, XRN1, C1orf122, PTPRR, ANAPC11, SF3B1, GRN, RPS19BP1, IL6, HSP90B1, HGSNAT, ATP5F1E, TPM4, NDUFB3, NECTIN4, C12orf75, SNRPG, KDM1A, TRAM1, ATP5MJ, EIF4G3, MED13, NPEPPS, MMP7, TMED1, COL1A2, LPAR3, VKORC1, SELENOF, MAPK8, CHMP5, MPC2, CMSS1, TAF10, NDUFA12, ATF3, TRA2B, CD9, ITCH, RPL24, TMEM154, WEE1, DYNLRB1, H2AZ2, HNRNPH3, DUSP2, LY6E, MGST2, CTSB, BAZ2B, BCL2L12, RPL7A, SERF2, SHTN1, SLC12A2, CDKN3, H4C3, CDCA8, WSB1, STMN1, UXT, ALYREF, MT1E, BIRC5, OVOL1, PSMC3, KDM5C, VPS37B, SUMO1, MDH1, CRABP2, MET, CBX3, NFKBIA, SF3B5, MYL6B, TM9SF3, RPL5, UBE2C, PLPP2, LDHA, PAEP, CMC2, FNBP4, ATP5PO, SOCS3, RESF1, RAD21, ITGAE, PTPN2, RPS29, TNNC1, NCAPD2, RPL34, PLLP, CCNL2, SET, G0S2, MT1H, ARGLU1, CREB3L1, ANXA11, FKBP11, MTF2, NUP98, ID1, SEM1, ALKBH7, RIMKLB, CLDN10, COBL, KLF10, EWSR1, EXOC7, SAMD4B, CORO1C, PTK2, PSMB5, HNMT, TXNIP, MT1M, SKA2, FANCI, SLMAP, PSIP1, CDH1, MSH6, BEX3, DDX52, NDUFAB1, NAP1L1, VPS13C, GLRX5, NDUFC1, MTCH1, NUDT16L1, GGH, NDUFA11, TNKS2, SOX4, ZBTB43, FAM3C, NPDC1, MDK, SNRPF, GMPR, MCRIP1, ACSL5, NDUFA6, RAB13, SPCS1, SCGB2A1, ITGB1, SELENOW, LIMCH1, FXYD2, IMP3, HIVEP2, CARMIL1, HPRT1, LAPTM4A, PANK3, TOR1AIP2, AAK1, TMEM9, RPL13, RSRP1, GTF2I, BRK1, CLTA, RNF19A, RPL15, SPON1, ST6GALNAC1, HLA-DMB, ADAM17, SETX, BAALC, TXNDC16, KRT17, AURKB, DCPS, NDUFS8, LITAF, GNAS, MID1IP1, H1-2, TPM1, MDM2, IGFBP7, IGF2BP2, PAPOLA, HNRNPC, RPL31, PODXL2, RASEF, SUPT5H, RBM8A, SON, TACSTD2, SRGAP3, SMIM7, EGR3, AFDN, SMDT1, CSNK2A1, VMP1, PFN1, EPN2, ATP6V0A1, ALDH6A1, RPL18, GLA, SCGB1D4, DENND5A, PSMA3, DGKH, GSE1, CMPK1, BAX, HSBP1L1, BCAP29, LMAN2, ASPH, RGS10, PSMB3, CDK1, KMT2A, GCNT2, TNFAIP3, RHOU, CENPN, RAB3IP, RHOA, FKBP2, FNDC3B, PLAAT3, SCAND1, LSM4, SPC24, MRPL3, AKR7A2, PALLD, SMG1, PHACTR4, DLG5, SPTAN1, SERINC5, CRIM1, MIS18BP1, SMCHD1, NABP1, ANKRD17, RPL4, TPD52L1, SNX3, PAFAH1B3, PAN3, NKTR, CEP55, RPS6, WDFY1, RPL23A, AP1G1, HDGF, SLC15A1, HNRNPAB, SDF2L1, ATP6V1F, HSP90AB1, FNIP1, TUSC3, TMEM14B, CIAO2A, SLC20A1, POLR2B, DCN, FEM1C, GPBP1, CLDN22, ZFP36, UBE2D3, RPS14, MCM4, ELAPOR1, RPS3, SREBF2, NUP88, P4HB, MRPS2, HIVEP1, ODF2L, ACOT13, SLC18A2, SDHAF3, CENPW, UBE2T, NOTCH2, SPAG1, FOSB, TMEM92, PIK3C2A, MZT1, NDUFB5, SENP5, DENND4A, CCDC6, DDT, RBMX, MGST3, UGCG, ANKRD11, TSPAN15, ID2, FUBP1, FRK, MTUS1, HECTD1, OST4, CISD2, IGFBP2, DRAP1, LUC7L, EEF1E1, NUP54, BRCA2, DSP, DUSP5, RCOR1, MPST, MAN2A1, ZFAND6, KRTCAP2, NLGN4X, DNMT1, NICOL1, MUC16, PCLAF, SNRPC, UQCR11, CALR, RPS10, RB1CC1, ANKRD12, LAMTOR1, VIM, TMA7, TYMS, TMEM259, CAPN2, SERPINA5, CDK4, DUSP1, HSPB1, SNRNP70, CRELD2, RPS28, CITED4, GBP1, TRIM56, SNX5, CEMIP2, ADNP, SLC45A4, VCL, TLE1, SPATS2, ARF4, POLR2K, TJP1, DST, OAZ1, HMGN2, AKR1A1, CPM, THBS1, SEC61B, BRAF, IL6ST, CIAO2B, JMJD1C, AP2S1, SRD5A3, MIB1, RNF169, CD63, SELENOT, DDX42, RPS7, RPL39L, IFITM3, MAFG, LYPLAL1, ZFAND2A, MSLN, ASRGL1, NDUFAF8, MIS18A, ASF1B, TFDP1, RHOC, CALM3, EIF3K, MRPL34, MT2A, RNF213, ATP5MF, TENT2, RAF1, TMEM101, SMC4, NEDD8, RAP1B, TMEM230, RPL10A, BUB3, RRBP1, CCHCR1, PARP14, DYNLL1, ZNF428, NUDT21, S100A4, DAZAP1, RBBP7, PHPT1, SELENOK, ARPC1B, MZT2A, TRH, RAD51AP1, C19orf33, UCP2, PHACTR2, KNL1, NDUFS6, EPB41L2, ODR4, PILRB, BCL10, RARRES2, ARPC3, TUBA1B, ARF5, PRC1, FBL, RPS17, RBM39, COX5A, VCAN, PPIH, HMGB1, SCCPDH, BIN3, STUB1, AP1S1, RBM17, C12orf57, LRRC75A, TRMT112, CHEK1, VEZT, CAMSAP1, ATP5F1B, HNRNPK, SPDEF, WFDC2, PTMA, KRT19, CBX5, ISG20, FTH1, DOCK5, TPRKB, RBP1, ACTN4, GATA2, HSPD1, UBE2H, TXNDC17, ANP32A, CTNND1, UBE2S, TMEM141, ARL6IP4, MT1X, WDR43, TUBB, TBCA, PSMA2, NDUFAF3, CLIP1, BCAP31, ANXA4, HMGCR, GPRC5A, MPLKIP, ATP2A2, CNOT4, RPL22, COX8A, TMBIM4, SMIM5, UBL5, C1QBP, ACSL3, CCT4, ARHGEF12, TUBB4B, SPDL1, SH3BGRL3, EPB41L5, PSMA7, TP53BP2, KIF23, SELENOH, HDAC2, XBP1, ATP8B1, TSHZ2, C2CD4A, RNF149, TSPO, SCGB2A2, ZNF207, PSMB2, PKDCC, DIAPH3, GUK1, YME1L1, RPLP2, RPL36AL, ALG5, PPP6R3, TAF15, NBEAL1, PHGDH, RHEB, CD320, TMEM219, MYO6, RBM3, TTK, LEPROTL1, EPHX1, RHEX, GOLIM4, REEP5, SMURF2, ATG13, DNM1L, CANX, PIN1, MANF, GTSE1, RPL12, UGDH, DNAJC9, HACD3, IFT22, NDUFA1, TIMP1, ARL6IP1, TMEM167A, ACSL4, NR4A2, PMM1, ANAPC4, EMP2, KPNA2, KDELR1, RPL23, MZT2B, APOL4, LRATD2, H2AC20, SREK1, NASP, MRPL51, TROAP, RIOK3, SRSF11, YTHDC1, NDUFB6, ZFHX3, ILF3, HADH, CABLES1, CENPU, CCT2, RCN1, DDX3X, IL1R1, BTG3, PARK7, NT5E, RPL8, HIGD1A, GNG11, LENG8, GEM, ELK3, BBLN, RPS5, AFF4, AIF1L, PPIA, SKA3, RPS8, HPGD, CNKSR3, SPP1, DUT, DSTN, GPX3, PPIB, MLPH, SARAF, MORF4L1, LMNB1, PPP1R14B, PLP2, UACA, CLOCK, ANAPC16, SEC11C, GBP2, SLC1A1, EIF1, PXMP2, RNASEH2C, SNRPD2, SECISBP2, CDKN1C, PSMA1, ERH, SPC25, ARIH1, MCM3, SMIM31, LSM5, UBE2M, RPS4X, CXCL3, PSMB6, PRELID1, PTTG1, SNRPD1, TLK2, IER2, PRDX3, HNRNPR, EIF4EBP1, CFLAR, NDUFB7, GLO1, TFAM, ANKRD65, NAA38, RUNX1, AURKAIP1, RPL30, RPL10, CNST, LDLR, PPM1G, ALDOA, HP1BP3, WDR1, PLK3, CD36, RCAN1, VDAC3, PIERCE1, MMP26, RTKN2, NR4A3, HINT2, GALNT11, STAG1, MRPL43, PRDX5, SMOC2, MRPL15, RPL3, PHC2, CKAP2, AP1M2, CAPS, LGALS1, MUC1, CRYAB, GSTP1, CEBPB, ATP6V1C2, TCF7L2, FAM174C, SLC40A1, CCL20, ELOB, FARP1, EIF6, RPL27, TRIM28, OTUD4, TMED9, YIF1A, RANBP1, RPL18A, H1-4, CREB5, HIF1A, SLC34A2, CTSC, TSPAN8, NHP2, PRRC2B, GADD45GIP1, ADRA2A, TIMM13, BRWD1, MACC1, CLU, MAF1, ACADVL, EIF5A, DEPTOR, EBP, ATP5MC3, PSME4, RRAD, ACSM3, RPL37A, PNRC1, LSM3, RPL14, FLNB, KIAA0232, RPS11, COMP, ATP6V0B, MAP4K5, SPAG9, ERRFI1, GLTP, MYL12B, CKAP5, DNAJB1, WLS, RPS16, NUDT1, ANXA1, SMS, BTF3, SLPI, CHLSN, POMP, DTYMK, HNRNPA0, HUWE1, S100A11, RPS24, NPAS3, ACTB, DHRS7, DEGS1, ATP5MC1, PPP4C, PAPSS1, CCN2, EML4, EHF, UBA6, MAP2K3, KIF2C, UFC1, USP15, ARLN, TMEM97, TPM3, SPCS2, SMAD2, DEPDC1, RPS15, BUB1, PNP, CCDC85C, CRK, PSME2, ATAD2, PDK4, UBXN7, SOD1, KRT18, WWC1, HINT1, ENO1, RPL26, PAM, HGD, AP1S2, COPE, F11R, NXF1, FOS, YAP1, REV3L, SCNN1A, FLNA, E2F8, BST2, TUT7, NUCLEOLIN, H2AX, HIGD2A, OSBPL3, SLC39A14, TKT, MARCKSL1, UBB, LUC7L3, CCDC146, MIA2, CALD1, PRKAG2, MXD1, MRPL23, CD81, HMGN1, ABI2, GOLGB1, DCTPP1, PNPLA8, POLR1F, PLAUR, PSAT1, RPS2, CALM2, CSNK1A1, CST3, ANP32E, UQCC5, CD47, PTGES3, MAGED2, GET3, SRSF3, ECT2, CCDC34, TRAPPC1, TLE4, PSMB8, YBX1, MARK1, CBX1, GDA, GPATCH2L, USP12, VPS28, MYH9, ANP32B, MELK, TAF8, PGLS, RPS19, KDM6B, SSR2, PISD, LIMS1, OGT, UQCR10, NFKB1, MSI2, TPX2, MIF, CTNNB1, MRPL11, MNS1, SRSF4, ATP5F1C, C2CD4B, TOMM22, CENPA, ESCO2, GADD45B, H2AZ1, GABARAPL2, PLAU, SLC16A1, SOD2, LGR4, ARHGAP21, TMPO, H3-3A, PABPN1, XRCC6, GALE, MRPL14, VTI1B, RPS20, S100A6, PLCB1, HAP1, FAU, ZFC3H1, PRDX4, HNRNPA2B1, PNN, RPL36A, NCAPG, AGO2, PCDH7, ARG2, ATXN2, RPL29, SRSF10, PTGS1, SLC26A7, COL4A2, PDIA6, SLC26A2, CCAR1, CYSTM1, H1-10, RPL32, PAXX, ATXN1, CYC1, HMGB3, HMMR, CHID1, ITGA2, LSM7, CTDSPL, ELF2, MYO10, TRADD, USP53, CAST, TBL1XR1, MYBL2, SMC2, FH, SEC24D, TMED10, MT1G, FKBP1A, TBCB, LMNB2, EXOSC8, AHNAK, DUSP23, ATP11A, COXFA4, CTNNBIP1, SMAD9, KIF20B, H2AJ, NDRG1, BUB1B, ZC3HAV1, SLC25A5, ATXN10, PDLIM1, NME1, PKHD1L1, CDYL, ARL3, DDOST, CD44, SYNJ2BP, RPS13, KAT6A, SNRPA1, IER3IP1, KIF11, PRRC2C, RBM33, PUM3, PUF60, SENP6, MPHOSPH10, RPL35A, RPS9, SFPQ, ITGB3BP, LEFTY1, DNAJC10, NNMT, IFI27, RRM2, KCNK1, STX12, DCDC2, CHD2, ENPP3, DBI, VPS29, CPEB4, CTBP2, FIS1, SEC22B, PA2G4, TMSB4X, MRPL47, RASD1, RACK1, BOD1L1, JPT1, GSTM3, BSG, RPA3, POLR2E, COX20, RHOB, PPIC, TMEM59, RACGAP1, PPFIA1, SMARCC2, CARHSP1, RDX, ATP5F1D, COX7C, AIMP1, RNF181, HMGB2, ARPC1A, PRP4K, PGRMC1, LBH, SUPT16H, ATP6V1A, MKI67, EPS8L2, NPC1, VAMP8, MEF2A, REL, APOE, CKS2, CNPY3, CDCA3, HKDC1, GOLPH3, RPL17, SIVA1
